Paper: PMC12243610
Source: Rummagene, which extracts columns of genes from supplementary tables. Genes are given as human symbols even where the study used another organism, and not in the table's order.

Column: fvets-12-1558799.nxml-Table_3-Gene_symbol
Genes (9): CXCL8, DGAT1, FABP4, GHR, LEP, PPARG, PRNP, SCD, SLC2A4
